Paper: PMC8093682
Gene lists read by software from the paper's tables and supplementary files (Rummagene). Names were converted to human gene symbols, whatever the organism studied; row order is not kept.

Column: ECE3-11-4252.nxml--Gene_Names
Caption: of M. manhattensis, and seven carried nonsynonymous substitutions leading to amino acid changes (Table **3**)  Functional annotation of genes derived from putatively adaptive SNPs against the Molgula manhattensis transcriptomeRUNX1T1MDR1SLC9C1GRIK2RAD50TTNPSD1TTC36PREBHS2ST1DCKSLC5A1ALDH2ITGAL
Genes (13): ALDH2 DCK GRIK2 HS2ST1 ITGAL PREB PSD RAD50 RUNX1T1 SLC5A1 SLC9C1 TTC36 TTN
